Source: Rummagene, which extracts columns of genes from supplementary tables. Genes are given as human symbols even where the study used another organism, and not in the table's order.

Genes (15): CCR9, CDK6, CEBPG, CIITA, CTSG, EREG, HDAC7, IL10, IL7, MAP3K7, PF4, PTGER4, RUNX1, ZAP70, ZBTB16
Column: fgene-11-00607.nxml--Unnamed_0
Caption: The results of the multi-factor Cox regression analysis for 15 genes are shown in **Table 1**  Multivariate COX regression analysis results of 15 immune genesGene_symbolCCR9HDAC7ZAP70IL7PTGER4CDK6IL10CTSGCEBPGPF4MAP3K7ZBTB16EREGRUNX1CIITA

Paper: PMC7324668
